Paper: PMC6517494
Source: Rummagene, which extracts columns of genes from supplementary tables. Genes are given as human symbols even where the study used another organism, and not in the table's order.

Column: fimmu-10-01044.nxml--Gene_symbol
Caption: the components of the NADPH oxidase (Figure 1A) at sites which are detailed in **Table 1**  The different components of the NADPH complex, their site(s) of phosphorylation, phosphorylating serine/threonine kinases, and effects of phosphorylation on the NADPH complex (7, 8, 11)CYBBCYBANCF1NCF4NCF2
Genes (5): NCF2, CYBA, CYBB, NCF4, NCF1
